Source: Rummagene, which extracts columns of genes from supplementary tables. Genes are given as human symbols even where the study used another organism, and not in the table's order.

Genes (5): HLA-DPB1 HLA-DPA1 HLA-DRB1 HLA-DQB1 HLA-DQA1
Column: v1.xml-Table_3-Locus; v1.xml-Table_5-Locus

Paper: PMC3319093
